Paper: PMC12069659
Source: Rummagene, which extracts columns of genes from supplementary tables. Genes are given as human symbols even where the study used another organism, and not in the table's order.

Column: 41413_2025_Article_434.nxml-Table_1-Gene_symbol_RA_vs_OA
Genes (7): ATP8A2 COL13A1 COL11A1 RASGRF1 GRIK2 CHST9 MMP3

Column: 41413_2025_434_MOESM1_ESM.docx-0-Gene
Genes (6): NLRP3 NOS2 MMP3 IGF2BP3 IL17A RASGRF1
